Paper: PMC12309297
Gene lists read by software from the paper's tables and supplementary files (Rummagene). Names were converted to human gene symbols, whatever the organism studied; row order is not kept.

Column: AMA-54-40.nxml-Table_1-HLA_Locus
Genes (5): HLA-C HLA-B HLA-A HLA-DRB1 HLA-DQB1
